Paper: PMC13759050
Gene lists read by software from the paper's tables and supplementary files (Rummagene). Names were converted to human gene symbols, whatever the organism studied; row order is not kept.

Column: ppat.1014652.s014.docx-0-Gene_Symbol
Genes (23): ATP2A2, CANX, CAPZA1, CKAP4, ERLIN1, ERLIN2, FBXW5, GBP7, HSP90AB1, KRT6C, NKAP, PABPC1, PLEC, RPL14, RPL35A, RPL36A, RPL7, RPN1, RPN2, RPS4Y1, SMC1A, TUBB, TUBB3

Column: ppat.1014652.s014.docx-1-Gene_Symbol
Genes (10): AMOT, DARS1, DIS3, GNB2, HNRNPF, KRT74, MARK1, PDE11A, RCN2, UMPS
